Paper: PMC9021421
Gene lists read by software from the paper's tables and supplementary files (Rummagene). Names were converted to human gene symbols, whatever the organism studied; row order is not kept.

Column: fimmu-13-872353.nxml--Unnamed_0
Caption: **Table 3**  The characteristics of included studies about the NK cells activating receptors and their ligandsActivating receptors of the NK cellsNKp30NKG2DLigands of the NK cells activating receptorsB7-H6MICAMICA/BULBP1
Genes (5): KLRK1 MICA NCR3 NCR3LG1 ULBP1
